Gene lists read by software from the paper's tables and supplementary files (Rummagene). Names were converted to human gene symbols, whatever the organism studied; row order is not kept.

Genes (7): CCL2, CX3CL1, CXCL16, GAPDH, IL10, IL6, MMP10
Column: mmc1.docx-1-Gene

Paper: PMC12446210
